Paper: PMC13711873
Source: Rummagene, which extracts columns of genes from supplementary tables. Genes are given as human symbols even where the study used another organism, and not in the table's order.

Column: v1.xml-Table_1-Gene
Genes (50): MED13L, CNTNAP2, UBE3A, IQSEC2, CNTN6, CHAMP1, DTNA, AUTS2, NAA15, SYNGAP1, KDM5C, PCDHAC1, SRCAP, MECP2, LINS1, FBXW7, TCF20, TBL1XR1, TMEM222, DDX3X, VPS13B, USP7, FOXG1, ARHGEF9, TRRAP, KMT2C, SLC9A9, GATAD2B, SATB2, PATJ, GIGYF1, HNRNPR, CACNA2D2, GRID2IP, DYRK1A, DIP2A, MED13, EIF5A, RFX3, CNOT3, PRMT7, TRIP12, SRRM2, SCN8A, CHD8, PPP3CA, EXOC8, RBL2, NBEA, CTNNB1

Column: v1.xml-Table_2-Candidate_emerging_genes_with_pathogenic_or_likely_pathogenic_variants
Genes (8): DIP2A, ABCA13, XPO1, GRID2IP, CNTN6, PCDHAC1, PATJ, TMPRSS9

Column: 12888_2026_8739_MOESM1_ESM.xlsx-P-LP-GENE
Genes (84): CHKB, PRKAR1B, IQSEC1, PPP2R5D, UBE3A, H1-4, GIGYF1, LINS1, NAA15, MAN1B1, FOXG1, EXOC8, TRIP12, CHD8, SHANK3, NSD1, CDKL5, SNAP25, GRID2IP, DIP2A, SCN8A, TCF4, SLC9A6, DDX3X, TBL1XR1, SRCAP, ALDH5A1, FAM149B1, DYRK1A, ABCA13, TRRAP, NBEA, GRIN2B, PPP3CA, SYNGAP1, GATAD2B, MECP2, TCF20, SRRM2, XPO1, ATP6V0A1, IQSEC2, TMPRSS9, LARP7, MED13L, CTCF, NAGLU, CNTNAP2, KCNT1, SATB2, MAP2K1, SNX14, PRMT7, ADAT3, FOXRED1, DHDDS, DTNA, CNOT3, HNRNPR, PCDH19, PATJ, SLC9A9, NCKAP1, VPS13B, PCDHAC1, CTNNB1, CHAMP1, TFE3, MED13, AUTS2, ARHGEF9, HNRNPU, RBL2, RFX3, CNTN6, KMT2C, USP7, EIF5A, FBXW7, TMEM222, WASF1, ADNP, NEXMIF, KDM5C

Column: 12888_2026_8739_MOESM1_ESM.xlsx-VUS-GENE
Genes (106): DUSP15, SDHA, CUL3, PLXNA1, PHF8, LZTR1, KMT2E, WNK3, TCF20, KCNQ5, NALCN, CDK8, GNB1, GRIA2, POLR2A, GLDC, CACNA1I, ARID1A, GMPPB, CACNA1C, AGO1, NR4A2, CTR9, LMNB1, TMLHE, KMT2C, KIF1A, SHANK3, CACNA1E, GABRD, ADSL, CHD7, UBR5, TRRAP, SMPD1, SCN8A, ASH1L, ERMARD, DRD4, NLGN1, PER1, RHOBTB2, MAG, ITPR1, NACC1, CAMTA1, TRPM3, CACNA2D2, ODC1, CIC, TAOK1, HNRNPU, KCNH5, KDM5C, NLGN4X, ATP5F1A, RELN, POGZ, DEAF1, COPB2, SRCAP, SLC39A8, ATRX, CHD8, BRPF1, FBXO11, PRKCB, PHIP, KCNMA1, MYCBP2, L1CAM, SPTBN1, GABBR1, PTEN, CACNA1H, CNTNAP2, KDM6B, CPA6, KCND3, ASXL3, CILK1, MECP2, CNOT3, FBXW7, CLTC, ADGRL1, KANK1, UNC79, ARFGEF1, SPEN, ATP6V1A, UBAP2L, KMT2D, ZMIZ1, SPTAN1, TRIO, SCN1A, MED13L, MORC2, MTOR, CUX1, GNPTG, ATP6V0A1, AUTS2, SLC12A2, PHF21A
